Paper: PMC11289443
Source: Rummagene, which extracts columns of genes from supplementary tables. Genes are given as human symbols even where the study used another organism, and not in the table's order.

Column: 41598_2024_68198_MOESM1_ESM.xlsx-Supplementary_Table_S1-Supplementary_Table_S1_Summary_of_164_recognized_sarcopenia-related_genes
Genes (161): ORAI1, ARSA, LNPEP, OSM, SLC6A8, AHSG, GPT, GNE, HFE, FAM20C, FZD5, NCAM1, HSD11B1, CAV1, TWIST1, RENBP, BMAL1, SUPV3L1, PTRH1, INSRR, CEACAM5, IL2, CLU, ACE2, NUP62, CALCR, METTL21C, BRD4, CD38, FZD1, HSPA1A, ACLY, IL6, PRKAA2, TRIM63, MMP3, TPI1, EIF3K, LMNA, SLC12A2, CST3, KRT19, CCK, CTSL, EIF4EBP1, BAX, BEST1, ALB, PRSS12, PIK3CA, VEGFA, CAP1, EPO, GABPA, MFGE8, IL10, DKK3, MIP, DKK1, ATP5F1A, EIF2S1, FBXO32, EGFR, LEP, ACE, CALR, NFKBIA, CMAS, ESR1, BCL2, KHDRBS1, PLAT, SMUG1, AR, FOXO4, DCTN4, NFE2L2, S100B, TP53, HGS, TGFB1, TBXAS1, SNAP25, PRKAB1, RPS6, PPARGC1A, TPMT, NLN, IFNG, RUNX1, DNAH8, CD6, NR3C1, GADD45A, TNF, ATP6AP2, OPA1, CRP, ANGPTL2, PDP1, ASPSCR1, IL15, MFN2, SOD1, CXCL8, TPSG1, EIF4EBP2, ILK, MSTN, GDF11, EIF2B5, SERPINB6, AFP, AGT, SQSTM1, SMN2, SORBS1, VDR, REN, PIK3CG, PNPLA3, AIFM1, BUB1B, SIRT1, TTR, IGF1, PFKFB3, BCHE, MSRA, PLIN2, NLRP3, FOXO1, IL1A, FIS1, FABP4, MTOR, MTHFR, TLR9, CD274, CTNNB1, SMN1, PTH, AK1, GTF2H1, WNK1, BMP2, HLA-DQA1, ZMYM2, PRKAA1, PIK3CD, SLC5A2, IL4, ADIPOQ, GH1, YIPF1, PIK3CB, ACTN3, APLN, DMD, HACD1, ARCN1

Column: 41598_2024_68198_MOESM1_ESM.xlsx-Supplementary_Table_S2-Unnamed_6
Genes (1545): HS3ST1, DNAJB9, SIGLEC10, HSH2D, DAAM1, C1QC, ITPR2, EIF2AK4, COX5A, MAP4K4, MS4A1, DNAJC1, FCHSD2, FCGR3A, MZT2B, AICDA, PDCD5, APOE, HVCN1, KLRC2, DHX36, SRGN, NEIL1, IRF1, LAT, CD19, NLRP3, MAST4, RALGPS2, SPCS3, CCR1, RPS27L, CHMP1B, HPGDS, GTF3A, SCIMP, CLEC2B, TRAM1, LYPLA1, ANKRD11, PRELID1, UTS2, IKZF2, MCTP2, PLAC8, LY96, NKTR, PFN1, GBP1, SERPING1, SERPINA1, SOCS3, PARP1, ZFP36, CLIC3, RPL5, WDR74, ATXN1, LBH, CD79A, EXT1, IDI1, VNN2, SYVN1, MYBL1, LGALS1, ZNF331, ADA2, ZNF292, FGD6, FOXP1, IRAG2, POLR2L, MTSS1, OFD1, THAP2, RCSD1, H2BC11, PTPN7, SLC8A1, STAB1, GNG2, ACER3, BLK, CWC25, ITSN2, ICA1, MEI1, TBC1D10C, S100A11, CEBPD, ASH1L, RPL36AL, NNMT, ATP5MC1, BACH1, TOB1, SDC1, APBB1IP, LAMP2, CALHM6, RASGRP3, DNAJB4, DCP2, ARAP2, NPC2, FMNL1, GCC2, GNS, STRBP, TNFAIP6, MED29, ARHGAP18, TSHZ2, PER1, DDX60L, RHEX, EDF1, LILRB2, STK17B, ANXA1, SLC25A5, PRRC2C, ZCCHC7, EIF2AK3, PGM3, SYPL1, IGSF6, RUBCNL, TSC22D1, GCNT2, TMEM205, RNMT, LTC4S, WNK1, CR1, AKAP12, DEF8, HNRNPU, LST1, ATF7IP, VPREB3, FKBP2, HBEGF, TRPS1, TOR3A, STARD5, CPNE5, PLXDC2, CD48, ZBTB10, GALNT6, ST8SIA1, COMMD3, HSD17B12, CEBPB, PRKD3, TSPYL2, IL2RG, RBMX, ZBTB1, NINJ1, STXBP6, CSKMT, KLF10, SFPQ, PHF6, TFRC, BICDL1, HLA-DRB5, G0S2, JMJD1C, CALB2, MLEC, PPIF, ANAPC16, MYO1E, DOCK8, PILRA, P2RY14, CPVL, CALR, YWHAZ, HOPX, PTPRC, LDHA, TNFAIP8, PKIG, SNU13, IRF4, CHCHD10, ATP6V0A2, ANP32B, SEL1L3, OAZ2, STK4, C12orf75, AP3M2, ALKBH7, LAP3, HSPA6, CTSW, FAM184A, CD84, MBNL1, SATB1, DYNLL1, C11orf24, LAPTM5, WARS1, ARHGEF1, CCPG1, HMCES, PNP, PHACTR1, RCAN3, ZNF267, VPS37B, GCSAM, CACYBP, COX7A2, VMP1, TAF7, MRPL15, PTGER4, TXNDC11, CLEC4E, SERPINB9, EIF4A3, ANKRD44, ACTN1, TOMM7, NABP1, SP140, IL1B, SIK1, FAM107B, ALAS1, GPR35, IRF8, TKT, JSRP1, CD33, TGFBR3, NFKBID, SF1, KDM6B, ITM2C, KDM4B, TXNDC15, ZNF706, POLR2K, MCEMP1, TMEM238, ACSL1, N4BP2L2, FYN, CTSD, TNIP3, OCIAD2, TNFSF9, KLF4, ST6GALNAC4, EMC7, TRAF3IP3, SERTAD1, IER2, TP53INP1, SLC16A3, ABL2, BIRC6, TENT5A, CPEB4, NSMCE1, SEMA7A, FGL2, DNAJB14, ABCA1, LYN, UQCRH, SF3B1, SAMD3, THADA, WDR26, SELENOS, HSBP1, SEC11C, GLCCI1, FCRL5, PLSCR1, FERMT2, DNAJA4, ARHGAP24, THEMIS2, PSMB6, NFAT5, RAB37, PRKCH, STAG3, KLF2, GCSAML, LSP1, KMT2E, CORO1A, UPF2, TYMP, LYL1, IL2RA, ATOX1, RNF144A, SLCO3A1, BID, ACADVL, RNF149, SOX4, CCL4, TERF2IP, FKBP5, TUBA1A, BASP1, BDP1, RGS2, HLA-DMA, H2AC6, RTKN2, LSM10, SLAMF7, ACAP2, NOSIP, ODC1, ARMH1, EREG, RNF181, LILRB4, OSTC, SAMSN1, NENF, GPRIN3, CUTA, MS4A2, TMEM176A, GGA2, CYTIP, MYADM, TMEM154, CD82, ARL4A, AHNAK, NDUFB3, ARHGEF6, RBM47, JCHAIN, PFKFB3, RGS13, CHN2, SPIB, CSRNP1, APMAP, SEC31A, TNFRSF13B, YME1L1, PSME2, VPS13C, GNLY, GZMB, CEMIP2, IL33R, IL1RAPL1, JAML, TPSAB1, SUGCT, ICAM3, TPR, PDK1, CD247, BCAS4, ADGRE2, HNRNPDL, AKAP9, PPP1R2, CR2, RNGTT, TLE5, MRPL40, TAGLN2, TCIRG1, RAB11FIP1, GATA2, PGM2L1, LRRFIP1, TERF2, PKM, UAP1, PAWR, CCR7, TESPA1, OXNAD1, HSPB1, LAT2, FNBP1, IFITM3, SMARCB1, MT-ND4L, LARP1B, CNTRL, DDX3X, SLC24A3, GAPT, FCGRT, ATP8B4, TNFSF10, IL1R1, RIPOR2, FER, CTSC, OGT, DDX24, CELF2, CNPY2, TNIK, BCL6, PBX1, ATP5PF, CIITA, RENBP, TNFRSF18, GSE1, CD93, SYK, NDUFB7, POMP, PTPRE, ATOSA, ANXA2, TMED2, R3HDM2, NDUFC1, DUSP6, PURB, SERPINA9, LY6E, STAT3, CATSPER1, GRINA, IQGAP1, FNIP2, C5AR1, EBF1, RPS10, SPECC1, SPAG4, ROCK1, LCK, ARID4A, TSTD1, CD74, COX17, DPYD, MSN, ID1, EAF2, LITAF, NSMCE3, AQP9, INTS6, ALDH1A1, CADPS, TLR10, NDRG1, CTSB, KLRF1, GALC, ANKRD28, ARF6, SLC2A3, DEK, GRAP2, SERPINB1, CD3G, FTL, ZNRF1, IL6ST, DBI, BEST1, CLK1, GUK1, HEXIM1, APOBEC3G, IGFBP7, IFNAR2, RAPGEF2, HNRNPH1, ITM2A, HSP90B1, SCAF11, ST8SIA6, MNDA, TAL1, SEPHS2, TALDO1, PPP2R5C, MZT2A, IL32, HLA-DPB1, PXK, ZNRF3, GOLGB1, CASP10, PARP15, HSPA1B, ERN1, COTL1, CD69, ANXA5, HECA, BCAS2, FBXW7, PTPRCAP, UGP2, NUSAP1, USP34, TUBA4A, TPD52, PCSK7, CNRIP1, EML4, HMOX1, ZBTB38, POU2AF1, CAVIN2, CKS2, PLEKHF2, CCDC88C, PRPSAP2, FOS, TNFRSF13C, TANK, MANEA, PLAAT4, CSF3R, RPS19BP1, LYZ, CNOT6L, GAB1, RUNX1, SPCS2, SPCS1, SGK1, GNG5, RPN2, HLA-DMB, SMCHD1, NUFIP2, PRDM1, ADAM28, TCL1A, BCL2, GZMA, AFF4, MDM4, CORO1B, GZMK, P2RX4, PTGS1, HYOU1, SLC20A1, KLF13, HSPH1, SKAP1, ZFYVE16, MYDGF, TRMT112, SHCBP1, CHD1, KIT, GADD45G, NDUFC2, SMIM14, CLPTM1L, IDS, TTLL7, TMT1A, NICOL1, CCRL2, TSPYL1, TGFBR2, HINT1, THBS1, NUMB, IFI30, HLA-DOB, TSC22D2, ATP5MC3, CDKN1B, CFP, RPSA, FCRLA, FAM3C, SAMHD1, PLA2G7, LMO2, SEC62, LEF1, SRSF5, DNAJC10, VCAN, POLR2A, SLA, YTHDC1, PLK2, APOL6, SKAP2, ATP6V0B, TMEM208, DNTTIP2, PTPN18, BFSP2, RABAC1, PASK, DSTN, GLS, NDUFB1, RELT, RPS4Y1, SLC44A1, SLC15A3, LIMS1, HLA-DQA1, CHD2, MCL1, ITGAX, TBX21, CD59, PBXIP1, PRDX5, ISG20, PRP4K, KLF6, DDOST, TFEC, SETD2, CCL3, AIF1, IQGAP2, MARCKS, PPP4R3A, ADAM12, HLA-DRA, NSD1, ERP29, VWA5A, KLRB1, DNM1L, PIK3AP1, BCL2A1, CD27, FGD2, GIMAP4, PNISR, MYL12A, ITGA6, S100A12, RILPL2, UTRN, KCTD12, MYO9B, P2RX1, RGS1, ANAPC11, TASL, PTCH2, JUND, CD2, MITF, TCF7, S100A6, ITGA4, RASSF4, IVNS1ABP, H1-10, TMEM107, NR4A2, PELI1, TRA2A, FAM133B, MYLIP, TMED10, LUC7L3, SLC38A2, APLP2, DENND5A, RNF144B, ATP5MK, HHEX, PPP1R12A, SPATS2L, COL19A1, NDUFB10, BAZ1A, EIF2S2, HLA-DPA1, SELENOM, H2BC21, SAT1, RBM39, ZFP36L1, PKHD1L1, ANXA4, ZNF827, MARCHF1, MBP, TNFRSF1B, UCP2, MAOB, FYB1, CXCL8, KCNN3, RSRP1, SLC18A2, G3BP2, TGFBI, HSPA5, EEF1B2, SEMA6B, SPOCK2, RHOH, IFNG, KNTC1, NAA38, RBM25, UQCRQ, IL7R, JUNB, ETS2, PIK3R1, ACOT7, RIPK2, TCOF1, PABPC4, FCER1G, CLIC4, DEDD2, CTSZ, BST2, CD7, CISD2, SRSF7, RAB13, CD37, IFI27L2, LAIR1, CALD1, LEO1, VKORC1, ERLEC1, LEPROTL1, RAPGEF5, VIM, ID2, PLPP5, TAGAP, MYH9, RESF1, STX7, H1-2, PTP4A3, AMD1, YWHAH, TUBB4B, KLRC1, EPB41, NDUFB4, ARIH1, NR4A1, KDELR2, PIK3IP1, TREM1, CD38, PMP22, APP, HIPK1, GMDS, ANKRD12, S100A9, CCSER2, GPR183, FCER2, TAF1D, FCN1, FCRL1, GPR34, PDE4DIP, STX3, CLEC7A, TSPO, TSPAN13, CREBRF, HSPD1, SLC43A2, GADD45B, ARPC1B, ATF3, BTG1, MRPL51, DNAJC3, TDRD3, ALOX5, NUCB2, HES4, CAPG, FIS1, GSAP, MAFF, EMILIN2, MT-ATP8, SEC61A1, MAFB, KRTCAP2, PMAIP1, NDUFA11, TMED8, QKI, H2AC11, NSD3, GRHPR, PTK2, TIMP1, TXK, DPYSL2, COX7C, DDX39B, ARID5B, ARL1, GLRX, NDUFA3, SWAP70, CXCL2, CD72, PRF1, TMED9, YPEL5, MTPN, CALU, UBE2S, DDAH2, RHBDD1, LMAN2, GPCPD1, AKNA, CASP1, ZFP36L2, DUSP16, FGR, CEPT1, PPP1R15A, CLNK, ALG5, GBP2, TNFRSF9, ZEB2, MLLT6, IL18R1, HIPK2, TBC1D4, PDIA3, CKAP4, TMEM243, CD52, RAB8B, CCNH, FOXP3, FUT8, HLA-DRB1, TSC22D3, MZB1, DERL3, BTK, USP48, HMGB2, DUSP5, TMEM147, BSG, SELENOK, CD83, CD96, SELENOP, GNG7, CSF1, DNAJA1, PDE7A, HAVCR2, ATM, CTSH, SVIP, SSR2, EVL, CLEC2D, GZMH, SCN7A, NEU1, B4GALT5, CTLA4, SLC7A5, SAMD4A, CREBZF, KAT6A, IKZF1, TLR4, NME1, STXBP2, CXCL3, RBM26, IFI27, ICAM2, TENT5C, BACH2, MARCKSL1, NDUFA1, DCK, SEL1L, OTUD1, CCDC88A, NCF4, H2BC12, LAPTM4A, RSAD2, SPATS2, IER5, EIF3E, KANSL1, TXNIP, TNFAIP2, PAQR5, PLCG2, GMPR, VEGFA, C9orf72, TNFRSF4, HS6ST1, CD63, COXFA4L3, PARP14, SDCBP, FKBP11, TIGIT, CXCR5, LGALS3, ARHGAP9, ZMIZ1, PDIA6, RNF19A, RNF130, DUSP2, NOP53, CD28, RHOQ, SCARB2, NIBAN2, ARID4B, GRN, RORA, HLA-DQA2, SSR4, TYROBP, PTTG1, CASP8, SLFN5, PAX5, MLPH, NDUFAB1, FLNA, CRELD2, SRSF10, SMAP2, FNDC3B, PPA1, ITGB2, LY9, MYCBP2, SIAH2, GZMM, ATP5IF1, ODF2L, VAMP5, NXF1, RHOBTB3, CDK15, GTF2B, PDE4B, AHR, CTNNB1, TMEM273, H2BC5, OLR1, SON, IGLL5, SERPINB6, CDKN1A, FPR1, COPE, SLC45A3, BMP2K, CD14, DNAJB11, CDCA7, USP36, TMEM59, EHD1, CTSG, RHOB, CD55, CPM, BIK, NCOR2, EPAS1, MEIS2, ZBP1, WSB1, SPARCL1, SERF2, GLIPR1, DENND5B, SLC38A1, RASGRP1, HPGD, MGAT4A, NR3C1, RER1, IL1R2, ELF1, UFM1, LMNA, EIF4E, UBAC2, POLR2J3, RABGAP1L, TLR2, DAZAP2, LIMD2, HMGA1, XBP1, UBE2J1, AMFR, TXNL4A, RAB30, ARHGAP15, REL, SRSF11, ATP13A3, AFF3, LPCAT2, RRBP1, UPP1, OGA, KDELR1, PTGS2, ATP6V1C1, CLCN3, EHBP1L1, TNFAIP3, FRMD4B, EFHD2, SRPRB, GSTP1, LNPEP, P2RY10, TPM3, ID3, GCHFR, RNASEH2C, CKS1B, MEF2C, EZR, P2RX5, NFKB1, RSL24D1, COMMD6, PHPT1, MRPL52, TIMP2, SPAG9, BOD1L1, CSTA, EDEM2, C1QB, DCAF12, DNAJB1, VOPP1, ARSA, PDXK, PKN2, NDUFS6, PLAUR, LDHB, INHBA, CD44, CTSS, IER5L, MANF, ANKRD36, FCRL2, LILRB1, CSTB, H2AC18, KRT10, RALGAPA1, RPS4X, NFKBIA, DERL1, AAK1, ARHGDIB, EGR1, USP15, SIL1, DSE, BCL7A, DNAJB6, STX4, CLU, PIP4K2A, LIF, SPI1, PCLAF, GPX1, CD86, KYNU, CCND2, YBX3, CCNL1, PTMS, PHF3, PDLIM1, FCER1A, S100A10, ELL2, ZC3H12D, LENG8, SUSD1, CADM1, GADD45A, RFTN1, AKAP13, SEC24D, SLC7A11, CD8A, PSAP, SNX2, AURKAIP1, JTB, INSIG1, CYRIA, TCEA1, MS4A6A, CCL5, CFD, RNASET2, SLFN11, SPON2, SYTL2, NASP, FXYD5, SMDT1, HM13, SNX10, SUB1, HSPA1A, BAG3, DUSP4, EPC1, LYPLAL1, NCF1, JOSD1, MXD1, WIPF1, NDFIP2, NUGGC, TTC39C, CD40, RNF213, ARGLU1, PNN, ARL4C, BLNK, RBM33, SPTY2D1, SH3BP2, FABP5, TXN, CYBB, CCL20, CD3D, IL1RN, SPARC, DDIT4, CHPT1, CCR6, PTPN22, KDM2A, REEP5, TRIB1, SOD2, ITGA5, CMC1, ST6GAL1, TUT4, PPP1R15B, BIRC3, CTSA, MBNL2, PLAT, PLK3, ARPC5, TRIM22, NDUFB11, PRDX2, SNX29, ACAP1, ZFAND5, HDLBP, CD79B, CITED2, IRAK3, SCO2, TOX2, XCL2, SLC38A10, XCL1, SLC11A1, LMO4, LY86, CCND3, TMEM256, DIAPH2, SH3BGRL3, SPRY1, TIAM2, SEC61B, HLA-DQB1, CXCR4, CDC42SE1, CCNB1, H2AC8, CCDC50, TPSD1, ACSL4, CYLD, RAB27B, MAML1, TRIM25, FGFBP2, OS9, A2M, NAMPT, CD68, RNF19B, TIMP3, NIPBL, EXD3, PIKFYVE, ERGIC2, FCGR2A, ATP5ME, C1orf122, CSF2RB, RABEP2, ARHGAP26, ITK, CYCS, ATP5MJ, ADCYAP1, IL18, POLD4, STMN1, ABHD5, PSTPIP2, MBD4, BANK1, OTULIN, CARD16, SLC11A2, DRAM2, CCDC144A, LPP, HCK, PSMB1, MAF, ISCU, CST3, ZNF644, ARRDC3, RPS5, TNF, NDUFS8, HES1, ARAP1, SEC61G, CHORDC1, ATRAID, ATP2B1, PEBP1, DDX21, PRDX4, SPTAN1, ADRB2, ZSWIM6, TMEM176B, ARRB2, GATAD1, MCEE, EPB41L3, CAMK4, ARF4, BHLHE40, LMAN1, PRR5, LCP1, MGST3, PLIN2, SDF2L1, ETS1, ICOS, CYBA, DDX3Y, GNPTAB, KRT1, OST4, GNG11, RUNX3, ERGIC3, GSN, DUSP1, NIBAN3, ADM, BRI3, FCMR, METRNL, NBPF10, CDC42SE2, ASRGL1, PCM1, SARAF, GK, DPP7, RASGEF1B, BCL11A, ATP6V1B2, ITGA2B, PNRC1, CTTNBP2, LAG3, GLUL, RSRC2, BHLHE41, GYPC, PIK3R6, KCNH2, TXNDC5, CCL3L1, SELL, NKG7, SOCS1, SYNE2, ELOVL5, LYST, RPLP0, S100A4, MAGEH1, TRAM2, KMT2A, CPNE3, CORO1C, BPTF, GSTO1, IFITM10, BTG2, CTSL, CD3E, LILRA5, ZNF638, NFKB2, SSR3, HDC, ZNF608, PRDX1, STK17A, RRAS2, TECR, MT2A, ITM2B, CD8B, ROMO1, ANPEP, POU2F2, PDE4D, COBLL1, NTRK1, SLC9A9, CENPC, PHACTR2, BEX4, IFRD1, COXFA4, SH2D1A, SERP1, NFKBIZ, CREB3L2, ARL6IP5, ALOX5AP, LTB, SRM, TBXAS1, IGFBP4, PLD3, RPS3, SYTL3, PPIB, PSIP1, FOSL2, SLC25A37, RGCC, RGS10, TNFRSF17, LYAR, IRF2BP2, PDIA4, GNAQ, MS4A7, NAIP, TNRC6B, ABCC4, HERPUD1, CSF2RA, HSD17B4, RAB32, KLRG1, DPM3, BCLAF1, FAM177A1, AKR1A1, S100A8, RAC1, IFI16, DAD1, TMBIM6, WDR82, MICAL3, CHPF, P4HB, RICTOR, DTX1, IFITM1, TUFM, CD22, NUDT14, PDGFD, ARFGAP3, DLC1, LCP2, CRTAM, FNDC3A, RPN1, FNBP4, CXCL16, CREM, NANS, PIM2, ASAH1, SEC14L1, SRP54, CANX, ICAM1, MCTP1, BCL11B, PRDM2, HLA-C, PRPF38B, TMEM258, MIDN, IL6R, MIF, TIPARP, IL2RB, THBD, CNOT4, KLHL6, EMB, MACF1, SMYD3, SRPRA, HCST, GPBP1, SMG1, TCF4, GIMAP7, CEP128, CD4, CD9, FOSB, RBBP6, PLEK, DTHD1, ALS2, C1orf21, CD300E, RAB31, CST7, CTNNBL1, ZC3HAV1, TET2, ADI1, IER3, TRA2B, IFITM2, CYB561A3, AP2S1, BACE2, SESN3, SEMA4A, NCF2, PDCD4, PPP1R10, BATF, CD300A, ATP5MF, ANKRD36C, CDK14, C1QA, TLE4, CTBP2, SLC17A9, PHLDA1, JMY, GAS6, PTPN12, MYO1G, JUN, SPHK1, PHLDA2, EMP3, CPA3, AIM2, MATK, DMXL2, KLRD1, FUS
